Source: Rummagene, which extracts columns of genes from supplementary tables. Genes are given as human symbols even where the study used another organism, and not in the table's order.

Genes (65): ABCB6, ADM, ALDOA, ALDOC, ANG, ANGPTL4, ANKRD37, ANKZF1, BHLHE40, BNIP3L, BOP1, CA9, CCNG2, CITED2, CSRP2, DDX21, EEF1E1, EGLN1, ENO2, FAM162A, FOS, GBE1, GYS1, HCFC1R1, HILPDA, HK2, HMOX1, IL18R1, INSIG2, KDM3A, KDM4B, LIMCH1, MAFF, NDRG1, NIP7, P4HA1, P4HA2, PDK1, PFKFB3, PFKFB4, PGK1, PGM1, RAB20, RANGAP1, RBPJ, RIOK3, RORA, RRP15, RRS1, RUVBL1, SAP30, SCD, SERTAD2, SLC16A3, SLC25A15, SLC2A1, SPAG4, SPOCK1, SRM, STBD1, TMEM45A, WDR4, WSB1, YEATS2, ZNF292
Column: oncotarget-02-1191.nxml--Symbol
Caption: Low oxygen as well as cobaltous ions inhibit hydroxylation of HIF-**1**  Hypoxia and cobalt treatment shared genes and their reversal by zinc supplementationThe table lists 54 up-regulated and 12 down-regulated genes that are shared between the cobalt treatment (C) of RKO cells and the hypoxia modulated genes reported by at least two out of ten studies taken from the MSigDB [19]. The fold change of gene expression in RKO treated cells is shown for treatment by cobalt compared with untreated cells (C-0) and by treatment with zinc and cobalt compared with cobalt treated cells (ZC-C); negative sign of the fold changes indicates decrease in expressionUp-regulatedP4HA1ADMANGPTL4BNIP3LNDRG1SLC2A1AK3L1BHLHE40C7orf68CCNG2ENO2KDM3AP4HA2PGK1CA9EGLN1FAM162AGBE1HK2PFKFB4ALDOAALDOCANGANKRD37HMOX1INSIG2MAFFPDK1PFKFB3PGM1SPAG4TMEM45AZNF292ABCB6ANKZF1CITED2CSRP2FOSGYS1HCFC1R1KDM4BLIMCH1RAB20RBPJRIOK3RORASAP30SCDSERTAD2SLC16A3STBD1WSB1YEATS2SPOCK1Down-regulatedEEF1E1BOP1DDX21IL18R1NIP7RANGAP1RRP15RRS1RUVBL1SLC25A15SRMWDR4

Paper: PMC3282077
